Paper: PMC9387035
Source: Rummagene, which extracts columns of genes from supplementary tables. Genes are given as human symbols even where the study used another organism, and not in the table's order.

Column: 13045_2022_1338_MOESM11_ESM.xlsx-jVenn-Gene
Caption: 183 genes, 12 have been widely demonstrated to contribute to PDAC progression (Additional file **11**)  Additional file 11: Table S11. Twelve predicted downstream target genes of NAT10 have been proved to contribute to PDAC progression
Genes (12): PHGDH, ITGA5, HPDL, AXL, MUC4, FHL3, LAMB3, QSOX1, BCAT2, AGRN, KCNN4, DDR1

Column: 13045_2022_1338_MOESM10_ESM.xlsx-jVenn-ABCB8
Caption: Western blot analysis was performed to evaluate the protein level of NAT**10**  Additional file 10: Table S10. The predicted downstream target genes of NAT10 in BxPC-3 cells
Genes (182): MECR, ANO8, CDT1, CHAF1B, TMEM184A, ALDH16A1, GNA12, MBOAT7, ZNF524, ABCC10, HACL2, KLF16, QSOX1, ITGB4, DGAT1, IGFBP4, LTBP3, MAP3K11, PELP1, PDLIM7, ALG1, OAF, RXRA, TBC1D2, AP5Z1, SLC4A2, SLC35B2, DESI1, TOMM40, PIEZO1, LRP10, RHOD, FKBP10, ADAM15, PEX16, AP5S1, PGAP3, LSS, DUS3L, FPGS, SDC3, SLC52A3, GANAB, CORO1B, LRP1, CRIP2, MEGF8, LTBP4, ETFB, ZMIZ2, PAK4, LAMB3, TRIB3, LDLR, LRCH4, LRP5, FEN1, FOXP4, TMEM259, CDH24, GALNT6, WDR81, BCAT2, MEGF6, PCSK7, LAMA5, PROM2, ATG2A, TTYH3, TRMT61A, SLC16A3, MAN2A2, ARHGEF17, CNP, KIFC3, NID1, NCDN, TMC4, SLC10A3, GRAMD1A, SIGMAR1, MYH10, MOCOS, GALNT10, NOMO2, MROH6, BMP1, MFSD12, ARHGEF16, CHST12, PCSK9, PLOD1, PNPLA6, SSBP4, PACS2, COL7A1, PWWP2B, RRP9, EPHB6, HPS6, LGALS3BP, INTS5, TMEM201, GFER, SEMA3F, TMEM132A, ITGB5, CISD3, APEX2, GRN, KLC3, DNPH1, SLC27A4, RPTOR, HLA-A, DDR1, NHERF2, NCAPH2, PLXNB1, GEMIN4, KCNN4, B4GALT2, SUN2, PCK2, TRADD, ST6GALNAC4, PCYT2, NAT14, FBRS, B3GNT3, THEM6, CHPF2, PTOV1, ARMC6, BCAM, CEP170B, TMEM204, UBL7, ZNF710, SLC33A2, FAM110A, SHKBP1, MUC4, PYCR1, MIB2, FHL3, AGFG2, HSPG2, SEMA4C, TRIP6, AGRN, DPH2, TPRA1, KIAA2013, THBS1, BSCL2, TUT1, SLC38A10, TBC1D10B, SPRY4, GPC1, SLC39A13, SLC2A1, ACOT7, GAA, CD276, EFNB1, SLC41A3, PTK7, PRKCSH, HPDL, AXL, SLC12A4, ITGA3, PHGDH, C19orf47, ITGA5, MCM2, ADISSP, ZDHHC18, CHPF, IGSF8
